Paper: PMC12221410
Gene lists read by software from the paper's tables and supplementary files (Rummagene). Names were converted to human gene symbols, whatever the organism studied; row order is not kept.

Column: ad-16-4-2273.nxml-Table_2-Surface_Markers
Genes (7): B2M, NOTCH1, CD47, CD274, CD38, CD44, GPNMB
